Paper: PMC5364962
Gene lists read by software from the paper's tables and supplementary files (Rummagene). Names were converted to human gene symbols, whatever the organism studied; row order is not kept.

Column: mmr-15-04-1513.nxml--Gene_symbol
Caption: to be induced by hypoxic conditions (36). The HIF-1α target genes were not overexpressed (**Table VII**)  HIF-1α target expression within the gene profileVEGFAFLT1IGFBP2HK2HK1ALDOAALDOCAK3ADMCP///LOC100132553EDN1EPOGAPDHHMOX1LDHAPFKLPGK1SERPINE1PH-4PKM2TFRCTFTGFB3
Genes (22): ADM, AK3, ALDOA, ALDOC, EDN1, EPO, FLT1, GAPDH, HK1, HK2, HMOX1, IGFBP2, LDHA, P4HTM, PFKL, PGK1, PKM, SERPINE1, TF, TFRC, TGFB3, VEGFA
